Paper: PMC9529949
Gene lists read by software from the paper's tables and supplementary files (Rummagene). Names were converted to human gene symbols, whatever the organism studied; row order is not kept.

Column: 41598_2022_20824_MOESM8_ESM.xlsx-Sheet1-gene
Caption: of FDR < 0.05 and beta-value difference (Δβ) > 0.15 (Fig. 6A and Table **S8**)  Supplementary Information 8
Genes (407): GREM1 ZNF418 GNB4 NAP1L2 TRIM71 CYP2E1 PDE4B SYN2 FGF14 TCF4 PDGFD INS-IGF2 PAQR9 SNCA MAGEE2 SYNE2 CCDC181 EOMES COL11A2 LRCH2 SOX3 PPP1R14A TCERG1L PLCB1 ST6GALNAC5 GPR149 BOLA3 CRH NKX1-2 PRDM11 LRFN2 EBF1 H4C6 F2R KCTD12 FRZB DMRT1 LRRC8C ST8SIA1 SLITRK5 KLF5 LOX MDFIC BNC2 TRPM8 CALCA MME CLSTN2 PDPN FLRT2 AVPR1A FAM184B PLPPR5 RPRM SCUBE3 KIF19 DUSP9 TGFB2 RIMS2 NRP2 SGIP1 EPHA8 FLI1 FAM20A INPP4B ACSS3 KCNH7 PCDHB1 PALM2AKAP2 DAB1 RUBCNL GPRASP3 MSC FREM3 ESX1 SERTM1 CRYM POU3F4 ITGA5 TBXT ARHGEF6 PPP2R2B SLITRK2 RPS6KA2 CRHR2 THBS4 DCHS1 URAD LPAR3 BCL2L15 BHLHE22 GRIA4 VAV3 KCNIP1 FAM171B PITX2 C14orf39 ZIC4 WT1 SYT1 AR HTR1A ARX DMRTA1 NELL1 DACH2 ADAMTS3 KHDRBS2 DMRTA2 NRK NELL2 SLC35F3 SHANK1 UNC5C CNTNAP2 PRDM16 ZNF660 TOX2 ELMO1 COMP USP51 ZIC3 NRXN2 COL9A2 STAG3 TMEM196 SLC7A3 CBLN2 C12orf42 CDH2 PLCXD3 GRM1 PHOX2B THSD7A MCHR2 SST ADAMTS2 CD38 SFMBT2 TIMP2 HTR2A HTR6 ADGRL2 DLGAP1 ST8SIA5 LHX8 TRPC7 SPOCK2 PPP1R42 RSPO3 CYP26B1 RAB33A RGS20 NIT2 TAP1 NCAN DGKK KCNQ5 SLITRK3 ZSWIM2 TACR3 RXRG DYDC1 SHOX2 NRXN1 DHX40 STMN2 FRMD4A RGS7 VSTM2A SLC35G2 DEUP1 PTPN13 DZIP1 KCND2 KLHL3 SORCS3 NLGN1 DLX1 PRDM8 PCDHB4 KCNIP4 HYDIN SIAH3 MEIOB GALNT13 POU3F1 SLC18A2 CYP2U1 ZFP64 VGLL2 ZFHX4 SRD5A2 PLOD2 OTX2 LRGUK CDYL TMEFF2 NTNG1 GALNT14 CHRNE GAP43 TCEAL6 EPHA7 AS3MT SLC8A3 ATP2B4 EVX2 DLX5 CNRIP1 THSD1 ARPP21 DNM3 RPL39L FOXB2 ADGRB3 TBX18 DPYSL5 ZNF528 OBI1 GAD2 PDGFRA LIN7A SNRPF NMNAT2 GALR1 TPST1 SFRP2 RYR2 TMEM26 CYP1B1 PAX9 GJB6 RSPO4 FOXI3 P4HA3 VIPR2 COL11A1 FEZF2 NXPH1 CHRDL1 CPNE5 PAX6 IL7 HEPACAM NT5E MAP7D2 MEOX2 RBM24 CHST3 KCNC2 COL14A1 ZNF804B PAK3 GRID2 RNF144A ENPEP IHO1 DBX2 POU6F2 EYA4 SCNN1B SLC30A10 FAT4 CACNA2D3 TAC1 FBN2 TLL1 GATA3 LRFN5 POU3F3 EPO DYSF SEMA3E EPHX3 NPY5R BMP3 ANTXR1 ASCL1 STXBP5L S1PR1 GRIA3 COL23A1 TMEM255A TWIST1 POM121L2 MTMR8 CPXM1 CYGB CFAP299 CFAP90 KCNA6 CACNA2D2 GPM6A SYNDIG1L MMP9 SLC23A2 PPFIA2 FOXI2 LHX9 ENOX1 GPRASP1 LRRN1 DPYSL3 CFAP65 PYGO1 RSPO1 SLC35F1 EGFL6 PRDM13 CLVS1 CMTM3 OLIG1 SLITRK4 DGKG JAM3 HHIP GPR101 MDGA1 NRCAM SYCP1 BASP1 GRIK1 NPR3 CORIN PRDM5 KCNK2 SIM1 VWC2 BRINP3 KCNA4 NKAIN2 MAPT FHL1 NGF LRP1B CEP15 ANKRD34C NKAIN3 PLEKHS1 CELF2 GHSR BMP6 SLC6A15 PFN2 DYNLT5 ADAM23 GAD1 CADM2 HS6ST2 PCDH17 MYLK CHAT ESRRG EDNRA TBR1 NOVA1 ARMCX2 TRPC6 CA10 RUNX3 APBB1 BDNF SPSB4 WDR17 AP3B2 TRPC3 TNFSF11 TET1 DNER DKK2 ACBD4 AMPH WNT7B SLC16A2 ZIC1 PDZD4 ARHGAP20 HFM1 HLX RAB11FIP1 NEUROD1 GSTM2 GAMT TRH ZEB2 OLFM3 PAX3 MCF2 EDNRB IGF1 RIC3 NKX6-1 FGF5 IRS4 AK5 PTX3 NCALD CR1L FFAR4 P3H2 HCRTR2 MICU3 FOXG1 GREB1L WNT5A BARHL2

Column: 41598_2022_20824_MOESM6_ESM.xlsx-Sheet1-Node1
Caption: the STRING database which including 1042 nodes and 27,406 edges (Figure S2 and Table **S6**)  Supplementary Information 6
Genes (987): C1orf87 CHST1 KRT9 LBX1 CHRNA9 MMP9 GUCA2B LIPG CELA3B S100A14 CCDC83 CYSTM1 CIBAR2 GRPR GPR62 HAGHL SLC5A6 CHAC1 PDE11A RBM24 TPRG1 HSD17B3 KCNE4 PMEPA1 TCF23 PROM1 ITGA7 CD79A GEN1 ALDH1A2 CARTPT CEP72 TPD52L1 FGF2 ULBP1 OTOG TMPRSS6 RFC3 FBXO32 NKAPL ADAMTSL4 GLIS3 TRPC4 KIT SLIT3 AADACL3 TRIM42 CSMD2 CORO2B WNT9A TNFSF4 NRP2 ADRB2 FGFR4 RASD2 CLEC4G AQP3 HAND1 CACNG4 HOXC12 RAET1G HTR4 PRKAR2B SLC5A12 ANO3 ANKRD33 CD177 KNTC1 KREMEN2 MCM3 DPP6 LDLRAD1 SCIN SULF1 EME1 BMP6 STMN1 LYPD3 ARMC3 GADL1 BTC XCL2 SKA1 QPCT ADCYAP1R1 C1QTNF8 LINGO1 STC2 KCNG4 SLC2A5 FGF19 ASTL LTF SMOC2 F2R CA6 RBP4 CD36 GALNTL5 GLI3 ACSM6 SUSD2 PLIN5 ADAMTS20 LEFTY1 MOGAT2 CACNA1E SCG2 MKI67 FAT2 DTL KIF11 FGF3 IMPA2 ATP2B4 KRT6C SERPINA10 KCNA3 CCKBR PRDM8 KIFC1 NPR1 HRH2 HMGA2 LPP SLC22A16 TNS4 SMC1B WSCD2 ADAD2 SYNC LHX2 RXRG TCP11 ANK2 PDE4C IDO2 GDPD5 LGR6 ALX1 HAND2 NNAT ARHGAP20 ADAMTS2 ZNF469 GALR1 BCAS1 DLX4 ACTL8 SLMAP MSLN VAT1L CPE MCEMP1 AKR1C1 APOA4 SNX31 RHCG EPSTI1 NAA11 APOBEC2 PODXL2 BAALC CHTF18 FOXF1 FRMD6 RTN4RL2 HOXC11 MPP7 GYPC CFL2 ATP4B CAPN13 PRICKLE2 PID1 DHRS2 ULBP3 PLLP NOVA1 BFSP2 EDAR MYBPHL UPK3A ALPI ADHFE1 FXYD6 ADRB3 HOXC10 HSPA2 SERPINA6 PIM1 DISP1 ENPP7 ANXA1 PLAC9 HIPK4 S100A5 KCNV2 ENPP3 HOXC9 RGMB DIO3 CDKN3 GPX3 GNMT KLF2 GAST MMP7 S100A7 PSCA ANTXR2 SCN8A S100P CCDC14 SAPCD2 HOXC13 POU3F1 CKAP2L CSTB DCSTAMP TRIP13 APLN MPDZ TBC1D21 CADPS NR4A1 ARC SP8 SLC6A18 ASAP3 TEF DNAI2 FAM124A BARX1 ID3 GPR135 ZP1 TACSTD2 TPM1 ACADSB ENPP6 ZP3 ULBP2 LAMC2 SVIL CIDEB LMX1A CD84 SFTPB MTFR2 ECM1 CCDC78 KRTDAP RBKS SH2D4B SOX1 CDC6 TM4SF20 S100A7A STIL CACNA1I SPINK8 CALML3 SLC26A3 CLEC3A LGI4 FBP1 CYTL1 AFF3 URB2 TMEM92 PRSS56 COL5A3 ZFP42 AKR1B15 RANBP3L CES2 C1QTNF6 PTGDR2 MOGAT1 CES3 TTYH3 SPINK2 CEP55 CD70 TFDP3 CHRND SSC5D SLC27A6 RTP1 PKDCC UAP1L1 LMX1B SLC25A34 KRTAP5-4 HOXA9 IGSF6 HS3ST6 CRTAC1 GFOD1 MORN3 GCM1 KIAA1210 NPTX1 MRGPRF GFRA2 NCALD DNER OAT SLC51A FCN1 ICAM5 LMAN1L SGCA ELFN2 GBP6 CES5A PLCXD3 ACSL6 ADCY10 NUF2 ADAMTS14 MME CLSPN SLC28A3 GJB2 FABP6 CACNA2D3 CASQ2 KRT6A RBP7 MNX1 BAMBI CALML6 SLC7A10 FANCI PAX3 DRAXIN IFITM10 ANGPT1 FZD2 EGFL6 NTNG1 GHRHR ZIC5 DCN SBSPON DAND5 FOXD2 ITPKB PCP4 FGFBP1 NKD2 GBP5 AKAP6 FKBP10 CLCA1 MUC5B ROR2 DAPP1 C11orf86 GFRA4 MMP20 HS3ST2 PAX8 CSRNP1 CXCR2 ERI1 PADI1 GUCA2A INHA COL21A1 ITGA8 HSD17B6 PTGIS ZBTB16 C1orf116 NMUR1 HSPB7 RGS9 CEBPD CCL7 ACCSL PTPRU ZIC2 CCBE1 FBP2 KLF10 ZBTB7C C8orf74 WFDC1 SST ASB4 DYDC1 PKHD1 MXRA7 ZGRF1 SLIT2 WNT11 MKX MAMDC2 VGLL1 ABCA4 C6orf15 NEK2 SLC35F1 RNF150 TNFRSF8 CAPN9 DNAH17 DMRT1 DCLK2 COL26A1 ASIP ENTREP1 BIRC5 TFF2 CHGA NCEH1 KRTAP5-1 RGS4 DNAI1 PACRG KRT76 ADAMTS1 CAPN14 HOXC6 THSD4 C12orf75 KCNMA1 TREM1 STRA8 SYNGR1 OLFM2 CCR10 GPIHBP1 PAQR7 LRRC2 SCARA3 KRTAP5-2 TMEM82 IMPG2 CLCA2 TBX4 DPYS MYEF2 NXPE4 PDE9A BIRC7 CHST15 PIF1 JDP2 AOC3 RAET1L KRT3 ALDH3A2 MLN EHD3 DNAH5 DACT2 SPDL1 CTHRC1 PLEKHD1 QTGAL MAMDC4 DNMT1 UBD KRT14 ESF1 DEPDC1 SLCO4A1 EPHX1 SYT14 CDC20 FILIP1 ASS1 SOCS3 CDKN1A GPR78 SLC6A19 SCEL AUNIP KPNA2 WFIKKN2 INPP5A PCDH9 ID4 KHK CTCFL DMKN KCNU1 QSOX2 WASF1 CFAP61 PAX7 TOPBP1 CSRP1 DCLK1 IL17B SYNDIG1L SORBS2 FRMPD3 TSC22D3 FMN2 LEMD1 WNT4 DGKA NACC2 TRIM71 ARAP3 PADI2 GKN2 FBXO41 ADAT2 ANP32E DLGAP5 CRISPLD2 KCNJ16 LYPD4 DMRTB1 DDO BAG3 TENM2 UBL4B MYO1B ZNF488 GAP43 TNFRSF13B IFI6 COL27A1 C6orf132 B4GALNT2 TFRC PDZRN3 GALNTL6 BAG2 SOX17 SFRP5 EN1 ALOX15 RYR2 TNFSF18 MYL4 PLAU ROPN1 TIMP1 GPR15LG SSTR3 HOXA5 ATF3 CPA4 COLEC12 ALX3 LHX3 KRT16 HTR3B IL2RA TRH NME1 LRRC15 TRIM29 COL3A1 JUND KLF9 PAH FBLN1 FOXL1 FOXE3 JAM3 C9orf50 POP1 SLC28A1 EOMES HUNK TMEM100 NCAPD2 SMPD3 SYNDIG1 LCN6 ADH1C RGSL1 CFAP221 DYDC2 CD27 HOXC8 MYOM3 ATP13A3 BARX2 RCC2 MAST4 FAM110D ASXL3 COL5A1 ZEB1 C2CD4A PPP1R3C NME5 ACO2 PMFBP1 TMEM40 MYOM1 CLMP GUCA1A ADH7 HMMR CAD KRT78 CYS1 POU2AF1 CLU SLC30A2 NT5DC4 ABCA8 FGF21 DRGX FOXF2 BTG2 TMEM132A SLAMF7 NCR2 TMPRSS5 KCND3 CTXN2 LPAR3 RHOB VRTN C14orf180 OSR1 KRT73 CBX7 PPP2R3A RBPMS CPA2 MEPE KL KCNH2 SLC2A7 ARHGEF37 MAF RNASE3 TUBB2A ECEL1 SIX3 THBS2 FNDC5 NPAS3 SMIM23 PLA2G2F NKX6-1 AKR1C2 IL11RA ID1 CDH22 NPR3 SPATS1 ZNF536 PDE2A GADD45G ATP4A BLK CNNM1 COL12A1 AQP7 LY6E MS4A15 TERT MYZAP KCNQ4 VLDLR DIAPH3 SSC4D CAV1 PODXL GJA3 PLA2G5 THEM6 IP6K3 CLCA4 PRDM13 JPH4 KDM8 CERS4 MYOC ACTC1 CXCL12 S100B MC3R LMNB1 SLC12A1 XIRP1 ACTA2 STMN4 CIMAP1C MYBL2 ANKRD9 PRKCG MSX2 EMP1 RGS5 TACC3 ASB15 PPEF1 RIPK4 OTX2 NCAPH SLC12A7 RNF217 NFE2L3 WDHD1 SLC13A4 KHDC1L NTN1 MAP1B NEFM TTLL9 FAIM2 CPN1 AGTR1 CBX2 RHO MIXL1 SLC6A1 NPPB CYP1A1 TEX26 HTR1F KCNK3 ARID3C TGFBR3 GPR55 PCK1 SYNPO2 AKR1B10 ATRNL1 BHLHA9 PLIN4 FOS USP29 RAD54B TFF1 ADAMTS15 TREML4 SLC9A3 CCL2 CCDC63 HPSE2 EYA2 SIX2 AQP2 OLIG3 HTR7 ADAM33 VIPR2 CST6 GRIN2A TNFSF9 MYOZ2 CD200R1L SMC2 COL5A2 TOP1MT LONRF2 NXPH3 INHBB STK32B LRRC46 ETNPPL MFSD2A PKP1 IGF2 ISYNA1 PRKDC PRNP TCP11L2 ACOT11 UCN3 SBSN ETV4 KRT17 SETBP1 C5orf34 FAM117A CDKL4 MUC21 HAPLN2 FAM9C MAPK4 PKD1L1 HEPACAM PLA2G4D ADARB1 CCL11 KRT79 TMEM154 KLF4 CDSN LYPD8 SSTR5 MCM2 SUSD4 DNAJC5B EPHX2 LIN28A MASP1 ELF5 FRMD1 TMEM63A EDN3 SKA3 CCDC34 IL17C LY6H SLC2A12 COL9A3 TOX OSBPL3 ABCA13 MAP6 CDON ADH1B PRDM12 LY6D CACNG7 MS4A10 JAM2 GEM FBN3 ACKR3 FOXD1 CALD1 HPGDS RNF182 KRT5 PRELP SORBS1 LY6L DAAM2 LGI1 PLA2G2C OPALIN FRMPD2 JPH2 MCC ADTRP LRP8 ZIM3 LAMB4 NRG2 ZCCHC24 NTSR1 UPK2 SLURP1 GALNT15 IGFN1 CYP4F22 BTD BBOX1 HTR1B SLC30A3 CDC25B EGR1 CREB3L3 IL19 SYPL2 TRIM46 EDN2 CSF2 GPD1 ABCB5 CCK RBPMS2 MACC1 S1PR5 CCL28 LTB4R CDH11 COL1A1 XPNPEP2 SFTPA2 SPARCL1 RHOV TBX10 IGFBP3 KLHDC8A EPHX3 BBC3 PRDM1 GDF10 HMGB3 S100A2 GNAZ TSPAN2 KIF12 CA5A MC2R CENPA MXI1 RDH8 XDH GRM4 SERP2 RACGAP1 KLHL35 SOST LRRC38 NBEA TNFAIP2 ACY1 ZG16 SOCS2 PLEKHO1 TM4SF4 KRT6B BTN1A1 ANGPTL1 NCKAP5 DSP HSPB1 ARL4D PRADC1 RETN MKNK2 TST CYP4F12 CDHR3 FOXC1 FXYD1 RBM20 NDC80 ENHO FOXL2 CNTFR DUSP5 REEP2 PPM1H CCNE1 CCL25 HPGD KRT4 PSRC1 CKS2 PILRB UBE2QL1 NEFL CAP2 AOC1 ANKRD1 CDC7 DERL3 KRT72 HLF RIPK2 MND1 PTGS1 DCAF13 MSX1 TMEM132E NKX2-2 LYNX1 DDR2 FSCN1 NKAIN4 NKX2-5 DMBX1 FGFBP2 HOXA4 CA14 KCNK16 MELK JAKMIP2 CCL1 CLCNKA LMO1 DHRS7 SPTSSB GKN1 EPM2A TUBAL3 ABHD11 CCKAR CXCL14 CPXM2 CGNL1 GREM2 DSPP PITPNM3 ARHGEF4

Column: 41598_2022_20824_MOESM6_ESM.xlsx-Sheet1-Node2
Caption: the STRING database which including 1042 nodes and 27,406 edges (Figure S2 and Table **S6**)  Supplementary Information 6
Genes (995): HAGHL CGNL1 MKI67 KCNH2 TREM1 EOMES TNFSF4 UBE2QL1 SLC6A18 SLC12A1 POP1 SLC12A7 C12orf75 RGSL1 SPATA32 LRRC15 NCR2 RHCG PCK1 C14orf180 GPX3 CSRP1 PIM1 TNFRSF13B KCNU1 DAPP1 BHLHA9 SIX2 NEFL TENM2 LY6L MEPE RHOB GYPC LTB4R NPAS3 NKD2 GPIHBP1 ADAMTS14 TRIM42 AQP7 KRT14 KCNQ4 ASXL3 CELA3B CLCA2 MUC21 LMNB1 CIDEB SETBP1 CES2 CLEC3A WNT11 LRP8 ADHFE1 GPR15LG IL17B LMX1A ARC MND1 MME CDC25B PRICKLE2 ID4 TM4SF4 DDR2 RETN ULBP2 OPALIN ZG16 ACADSB LY6E LMO1 FAIM2 COL9A3 PTGIS MMP20 GUCA2B GNAZ CD200R1L DYDC1 SLIT3 ULBP1 CSRNP1 NR4A1 PRRT4 IL11RA TSC22D3 OSBPL3 SYNPO2 DNER DMRT1 KIF11 VIPR2 NRP2 ZP3 TMPRSS6 RBM24 NKX6-1 ALX1 CAPN9 FGF19 RYR2 CCBE1 SLC2A7 DRAXIN ADAMTS20 ALX3 KPNA2 HEPACAM JAKMIP2 CDON SERPINA10 ECM1 CD84 HS3ST6 EGFL6 PRKDC FOXC1 ZNF485 MYBL2 SUSD2 CERS4 DPYS ENPP6 COLEC12 DMRTB1 CLCA4 NXPH3 DCSTAMP CBX7 PLIN5 ZP1 CCL7 PTPRU SMIM23 MXI1 SLC51A S100P MUC22 KRT6B C1QTNF8 S100A7A HRH2 KRT5 KCNK16 CXCL14 ENHO SLURP1 TMPRSS5 TMEM253 CEP55 SCN8A REEP2 GALR1 APOBEC2 PADI1 FOXE3 CCL11 ADCYAP1R1 JDP2 LAMC2 SMC2 ARHGAP20 ABCA4 CYP4F22 ACOT11 KCNG4 HLF STMND1 CDKN1A FRMD6 HOXC12 SOX1 EGR1 GDF10 JUND MAST4 RGS9 GFOD1 AADACL3 KLF9 WDHD1 MAP1B ELFN2 SMC1B CRISPLD2 PTGS1 ABCA13 DCAF13 DNAJC5B KRT6A CARTPT HMMR LRRC2 DMBX1 ABCB5 CDC6 RBPMS CEP72 KCNJ16 CHST15 DTL TACC3 GPR62 OTX2 ETV4 CXCR2 PCDH9 PSRC1 TRIM71 FGF3 LCN6 TUBAL3 ANGPTL1 ZIC2 LTF CIMAP1C SNX31 PDZRN3 BTD KLHL35 SLC28A1 RXRG ID3 NKAPL FOXL2 RNF182 AKR1B10 AKR1B15 DLX4 FAM9C SCARA3 TBC1D21 KRT72 KRTAP5-6 PKD1L1 PADI2 PRDM13 NKAIN4 PLIN4 FGFR4 PLCXD3 CDHR3 TTYH3 MCC SUSD4 PITPNM3 KRT76 GLIS3 IGSF6 TTLL9 ASAP3 FILIP1 MAPK4 KRT6C FOXD2 NUF2 FANCI NFE2L3 SFTPA2 CTCFL TNFSF18 MASP1 DYDC2 DHRS2 LHX2 HOXC13 ASB4 SLC27A6 SMLR1 CCKBR PRKCG ASS1 APOA4 CHGA PAH KCNA3 KRTAP5-5 TIGD1 MUC5B GPD1 POU2AF1 PODXL2 DGKA FXYD6 KCND3 FKBP10 NPTX1 PROM1 MORN3 CCDC34 KIT BANF2 ITPKB ATP13A3 FRMPD3 ATF3 GLI3 PMP22 MAP6 DIAPH3 DSPP TRIM29 OTOG LCN10 RBP7 CLCNKA SOCS3 ZEB1 RAET1G CFAP61 PAQR7 IGF2 RAET1L GFRA2 PRIM2 PRNP AFF3 FAM110D HTR1F SH2D4B PLA2G4D BMP6 SLC9A3 SLC6A1 MTFR2 CASQ2 UBD CBX2 KNTC1 FOXL2NB SLC35F1 MIXL1 CCL1 ARID3C ADCY10 HTR7 THSD4 NRG2 SCG2 CENPA OAT HAPLN2 TEX26 CALML6 ECEL1 SLC2A5 DERL3 ATP4A UAP1L1 AKR1C2 NACC2 RBKS HSPB7 CDKN3 KRTAP5-2 MKNK2 HPGDS MC2R CYP4F8 RASD2 MCM2 DIO3 LY6D CES5A S100B DAAM2 LYPD8 GEN1 LRRC46 PLAC9 FOXD1 TMEM92 LYPD3 SORBS1 S100A14 SCEL ADARB1 FNDC5 LIN28A ATP2B4 ATRNL1 SPDL1 FGF2 LGI4 EDN3 TPM1 GPR55 ACTC1 C1orf87 KANK2 KLHDC8A KRT78 COL5A1 BCAS1 TFF2 CDHR1 AKAP6 S100A7 OLIG3 ANKRD33 KCNK3 KHDC1L FBP1 ANK2 CCL28 RBM20 LIPG LMX1B CCDC14 SOST HTR1B ARL4D CA6 MRGPRF PKDCC CDC7 CACNG4 PCP4 HAND2 NBEA GUCA1A PLEKHO1 TERT HSPB1 ANKRD1 ANXA8 QTGAL CDH22 SLMAP NME1 B4GALNT2 PRKAR2B TPRG1 SORBS2 FGFBP2 MXRA7 TWIST2 DACT2 DEPDC1 PTGDR2 HAUS7 SLC30A2 AKR1C1 MYOM3 ULBP3 CDH11 SLC28A3 NTNG1 FOXF1 MOGAT2 RTP1 CCK EDN2 HS3ST2 SLC2A12 ZIM3 UPK3A IL17C SSBP2 RNASE3 RHO KREMEN2 PIF1 QSOX2 HOXA4 RBP4 PDE9A C2CD4A XCL2 THEM6 MYEF2 F2R FZD2 LHX3 RCC2 MYBPHL PILRB SOCS2 ADH1C CIBAR2 FBLN1 FAM124A EPHX2 ARMC3 LEMD1 KRT17 TOPBP1 IMPA2 NDC80 CD79A IFI6 MSX2 LMAN1L KIAA2012 RGMB CNTFR CHAC1 CAD CALML3 PKP1 ACY1 SLC25A34 MC3R TUBB2A CPN1 HUNK LPAR3 CYS1 ENPP7 ZBTB16 LY6H PAX3 KDM8 IL19 QPCT CLSPN HPSE2 LDLRAD1 VLDLR SYNDIG1 BTN1A1 TEF ISYNA1 ID1 RGS4 NKX2-5 TFDP3 CALD1 CD36 SPTSSB FBN3 GRM4 SERP2 ACSM6 ADAD2 CD177 GCM1 MMP9 SCIN CTHRC1 SSTR5 ZNF488 GKN1 GBP6 FABP6 DCN C1QTNF6 TRIM46 PPP1R3C GREM2 WASF1 ANGPT1 FGF21 DMKN NTN1 MAMDC2 KRT79 GDPD5 FMN2 KCNE4 EPM2A LRRC38 CA5A MFSD2A ZIC5 CLCA1 TRPC4 BAG3 PRSS56 CSF2 CEBPD COL5A3 TNFAIP2 RIBC2 HIPK4 TMEM82 TFF1 HMGA2 PSCA SPARCL1 DUSP5 MAB21L3 NPAS1 HMGB3 RBPMS2 APLN MAF FCN1 ZFP42 DAND5 RTN4RL2 PPP2R3A GADL1 VAT1L GCOM1 CHST1 NAA11 CRTAC1 CLEC4G DNAH5 NEB PAX8 SPINK8 KCNMA1 MCEMP1 INPP5A ZNF469 ADTRP EPHX1 PDE4C IL2RA BFSP2 HAMP ALOX15 EN1 WNT4 DNAH17 SBSPON SP8 STRA8 OLFM2 MSX1 GALNTL6 C1orf116 COL26A1 UBL4B RAD54B LEFTY1 RFC3 CHTF18 GHRHR NEK2 TOX GPR135 HOXC11 JAM2 ACSL6 PLA2G2F ASIP FXYD1 CADPS KRTAP5-4 EPHX3 MSLN BIRC5 AGTR1 MYOZ2 CHRND VGLL1 TBX4 KRTDAP VRTN PAX7 SLC26A3 GADD45G ASB15 THBS2 WFIKKN2 JPH4 IGFN1 CORO2B CNNM1 GALNTL5 ENPP3 TSPAN2 CDKL4 SSC5D IGFBP3 TMEM63A CDSN GALNT15 UPK2 CHRNA9 CKAP2L ANXA1 NEFM GRPR MELK SULF1 C9orf50 IFITM10 JAM3 KHK MACC1 ALDH3A2 CACNA1E ZNF536 GAP43 ACTL8 ADH1B POU3F1 CAP2 SOX17 CYP4F12 FBP2 DISP1 BARX2 NXPE4 SYNC BLK SLC22A16 GBP5 ADRB3 LYNX1 ASTL SLC13A4 S1PR5 ENC1 GUCA2A SLC7A10 KL GPR78 LGR6 NCEH1 KIFC1 CYTL1 TCP11 GRIN2A CCNE1 COL1A1 ICAM5 CAPN13 CKS2 TM4SF20 SFTPB MCM3 TPD52L1 PLAU PKHD1 CD27 STMN4 EMP1 SYNDIG1L PDE11A SKA1 KRT73 ZBTB7C B3GALT4 TMEM132E LONRF2 SSTR3 NPPB SIX3 KCNV2 CAV1 ARHGEF4 MS4A15 SERPINA6 NEURL3 CYP1A1 BBOX1 SYT14 TST RACGAP1 CPXM2 MMP7 SVIL DHRS11 TMEM154 S100A2 LINGO1 UCN3 EPSTI1 TCEAL3 FBXO41 HTR4 STC2 SST KLF10 KRTAP5-1 SMPD3 DCLK1 PPEF1 TNFSF9 TOP1MT ADH7 ETNPPL BBC3 CLMP NMUR1 NT5DC4 HOXC9 KRT9 KIF12 TIMP1 NCKAP5 MYZAP ADAMTS2 LYPD4 CACNG7 CA14 LBX1 COL12A1 HOXC6 MYOM1 MPDZ ITGA8 ITGA7 ADAM33 FGFBP1 ALDH1A2 HSPA2 AQP3 ACKR3 ANTXR2 TREML4 ARHGEF37 MNX1 EDAR ZCCHC24 RHOV COL27A1 MPP7 SLC1A5 DLGAP5 NCAPH ESF1 DPP6 SYNGR1 RIPK4 BTC STIL DHRS7 SLIT2 PRDM1 SLC6A19 COL3A1 BAG2 DDO ABCA8 TRH KRT3 CPE PMEPA1 HOXA9 ANKRD9 XDH CDC20 GNMT SGCA CES3 CCDC78 PRDM8 NPR3 ELF5 CXCL12 CSTB HSD17B6 HOXC10 XPNPEP2 XIRP1 ADAMTS15 SYPL2 PDE2A WSCD2 TGFBR3 BAMBI SAPCD2 TMEM100 AOC1 ANP32E PAMR1 MLN ANO3 SALL2 EMILIN3 OSR1 SPINK2 DRGX CCKAR C11orf96 ADRB2 NKX2-2 KRT16 BAALC STMN1 MYL4 SFRP5 SLC5A12 NCAPD2 ROR2 PRELP PID1 COL5A2 GKN2 BARX1 CACNA1I GPR42 LAMB4 DNAI2 PODXL ZGRF1 TBX10 NTSR1 ALPI NPR1 ATP4B INHA ERI1 TCP11L2 CD70 AUNIP CTXN2 CCL2 KRT4 EHD3 NME5 FSCN1 STK32B CFAP221 HPGD C8orf74 NOVA1 LPP NCALD WNT9A CCDC63 FAT2 MRO S100A5 AP1S2 BTG2 MKX SMOC2 FRMD1 TACSTD2 RNF217 INHBB KLF2 CLU TMEM40 GEM CAPN14 MAMDC4 FOS CCR10 CCL25 KLF4 IP6K3 FBXO32 CST6 KLK15 DNMT1 DCLK2 USP29 JPH2 SLAMF7 FOXL1 RNF150 HSD17B3 CFL2 EME1 PACRG AOC3 LGI1 TNFRSF8 SRCIN1 GAST DSP CACNA2D3 RGS5 ACCSL TNS4 ARAP3 IGLL5 TFRC SBSN ADAMTSL4 FRMPD2 TCF23 SLC5A6 RIPK2 ABHD11 FOXF2 GFRA4 ENTREP1 ACTA2 HOXA5 DNAI1 KIAA1210 CRABP2 CSMD2 IDO2 MOGAT1 RANBP3L MYO1B GJB2 COL21A1 PLA2G5 ADAMTS1 RDH8 EYA2 SKA3

Column: 41598_2022_20824_MOESM5_ESM.xlsx-diff-gene
Caption: 841 DEeRRGs, respectively, up-regulated and down-regulated in the STAD cohort (Fig. 2A, B, Table **S5**)  Supplementary Information 5
Genes (1095): LPP ALOX15 PRKAR2B IL2RA INSYN1 EMILIN3 NTN1 ADAM33 GUCA2B PLIN5 GALNTL5 CCNE1 HTR4 UPK2 CPXM2 TNS4 LEMD1 CCK OTOG ECM1 DMRTB1 CLSPN FAT2 ASXL3 HAND1 COL12A1 TMEM40 SLC28A1 STMND1 TSPAN2 MTFR2 NRG2 HS3ST2 PRKDC DAPP1 RSPH14 FGF3 PRDM12 CAP2 PPEF1 SLC2A12 NRP2 ADAMTS15 KIF12 SYNDIG1L CABCOCO1 PRIM2 FOXL2NB JAKMIP2 MYBL2 CTHRC1 IGLL5 SNX31 SKA1 TFRC DAND5 GRIN2A EGFL6 PRRT4 PLA2G2C SORBS2 ADAMTS20 MCM3 RAET1G C12orf75 USP29 BAG3 TMEM270 SLC1A5 GADL1 S100A2 DYDC2 PIM1 SLC30A2 SYNPO2 SPACA7 LIN28A HOXC12 NPPB FOXF2 CDH22 RBPMS2 ACTC1 FRMPD3 PRSS56 KCNK16 KIAA0408 FAM117A DRAXIN CBY2 TERT ENPP7 TREM1 RNF182 PAMR1 EPM2A BMP6 PKP1 KIF11 MCC KRTAP5-3 H2BC14 HSPB1 KRT5 ITGA7 TPD52L1 DYDC1 ZCCHC24 GLI3 WSCD2 FNDC5 CALML6 LRRC46 MPP7 KLF10 TTLL9 DMBX1 HOXC8 LAMC2 CES5A CLCNKA TENT5B TUBAL3 TRIM42 KRT76 SORBS1 PLA2G2F RBM24 HTR1B ATP2B4 CCDC14 P3H4 RACGAP1 AQP2 RBP4 WNT4 GHRHR ROPN1 VRTN SMOC2 HSD17B6 NUF2 BLACAT1 DACT2 SLC9A3 STIL LY6E ADH7 MASP1 SLC30A3 COL3A1 XCL2 NR4A1 COL9A3 ULBP3 STK32B CRISPLD2 ACSL6 STRA8 ASB4 DAAM2 ID4 ENC1 LTF VGLL1 SLC35F1 KCND3 PKHD1 CXCL12 PMEPA1 AKR1B10 KANK2 ANXA1 KPNA2 PTPRU NKX6-1 MUC21 NAA11 ASTL LYPD3 CA5A NKAIN4 CST6 THSD4 DDR2 SMC1B SEPTIN5 TMEM92 GPR62 TIGD1 SPDL1 HRH2 LYPD4 CCN6 ANGPTL1 TUBB2A NKAPL KCNMA1 TMEM100 MRO RNASE3 CCKAR ENPP6 DCSTAMP CGNL1 TPRG1 FGF19 LHX3 ARHGEF4 GCM1 NCKAP5 ASB15 HAND2 NFE2L3 RAET1L FSCN1 OTX2 C6orf15 C1orf116 CDC7 BTC PAX8 TNFSF18 GALNT15 CIBAR2 KCNU1 BLK CD200R1L TMEM253 SMLR1 HOXC10 HPSE2 SBSPON SLC2A7 NEFM H2BC9 SOCS3 LYPD8 ULBP2 MKNK2 KREMEN2 SCARA3 FAM110D LGI1 TBX10 H2AC16 SLMAP ADAMTS1 NPR1 TCEAL3 ASIP RTL8B EGR1 ZNF485 EDN2 MND1 SLAMF7 ACOT11 CKS2 FAIM2 CCL25 GADD45G MFSD2A BTN1A1 COLEC12 HAMP C5orf34 FAM25G TFDP3 ADARB1 HUNK JPH4 MLN NKX2-5 PAQR7 AKAP6 LGR6 MYL4 GPIHBP1 PPM1H ADCYAP1R1 RGS4 UPK3A CNTFR PLA2G5 SCG2 KHK NME1 CHST1 BIRC7 ADHFE1 DSP DGKA EME1 CCDC78 ATP5PF REEP2 NCAPD2 DHRS7 NT5DC4 C1QTNF8 CES2 TRIM29 CHTF18 SMC2 SRCIN1 SMIM35 ALX1 H2AC12 CACNG4 ANKRD33 GNMT FILIP1 PRDM13 ARHGAP20 TEX26 ATF3 MNX1 NCALD LBX1 NTSR1 CD79A GAP43 FBP1 LY6L NNAT SLC5A6 KRT14 IL17B ARID3C HSPB7 ZG16 CARTPT SERPINA10 CXCR2 GREM2 ASAP3 ARAP3 KRT3 DCLK2 DNAI1 DHRS11 CSRNP1 CDHR3 ADRB3 THEM6 TNFAIP2 WDHD1 BARX2 KRT78 TINCR CAV1 RGS9 CFL2 CTCFL ADAT2 TRPC4 FAM124A FBLN1 IL17C TFF2 FOXL1 EPHX2 TACC3 HMMR SLC6A19 FAM9B BARX1 FAM9C APOA4 CES3 CEBPD ASS1 CCDC83 FOS H2AC14 GRM4 FXYD1 ANTXR2 ADH1B MAPK4 KCNQ4 GPX3 CIMAP1C GNAZ XDH MAST4 HS3ST6 ELFN2 PILRB NXPH3 GALR1 SMIM23 SYT14 CYP4F8 MAP1B RIBC2 FZD2 HSPA2 ATP13A3 FGFR4 NKD2 EPSTI1 CHRNA9 UBE2QL1 DNAH5 CA6 AKR1C2 KNTC1 ABCA8 SPINK2 SYNC FBXO32 HMGB3 LCN10 FRMPD2 SPINK8 DPP6 ETV4 KRT4 ACSM6 CYP4F12 TNFRSF8 PDE2A GDF10 CCDC63 HPGDS IFITM10 CLCA1 SOST ENHO AP1S2 CDH11 PNMA6E TSC22D3 BTG2 COL27A1 COL5A1 PAH ESF1 KRTAP5-6 PMFBP1 PLIN4 ALDH3A2 TCP11 FKBP10 FOXF1 S100A7A LYNX1 CRABP2 SULF1 HAGHL IDO2 EN1 CLEC4G TMPRSS6 CENPA FANCI TFF1 SIX2 TPM1 ITGA8 ACKR3 CNNM1 C19orf81 KRT16 CCL11 DLGAP5 CSMD2 CELA3B SELENOP C5orf58 RHCG GLIS3 S1PR5 KRT6C MC3R CFAP61 CAPN9 CCBE1 ACADSB JAM3 STMN1 C8orf74 SLC27A6 PLAC9 CREB3L3 B4GALNT2 MKI67 TM4SF4 HOXA9 CD177 CACNA1E RHOB KHDC1L ZBTB16 H2BC15 SST ZP3 ARC FBN3 KIT ENTREP1 C14orf132 ADAMTSL4 ACY1 CYTL1 RIPK2 CYSTM1 NDC80 TRARG1 PRELP CSRP1 FOXD2 NACC2 MKX ULBP1 PRNP CALML3 RANBP3L FGFBP2 S100P GKN2 POU2AF1 NBEA AKR1B15 SOX1 BTD SYPL2 ANKRD9 HSD17B3 CLU OR2I1 B3GALT4 BHLHA9 CACNG7 TOPBP1 HAUS7 GPR135 SLURP1 KRT6A PLLP SPTSSB DCN SOX17 ABCA4 MYOC ISYNA1 DNAJC5B TRH PDE4C CCL2 TNFRSF13B RHO SCEL JAM2 NPTX1 ALPG LMAN1L MMP7 CDSN HTR7 TENT5C ABCA13 ARMC3 ROR2 CAVIN2 NME5 SVIL SLC2A5 VIPR2 SPARCL1 LDLRAD1 C1orf87 MEPE EOMES PTGIS OSBPL3 S100A5 CPE CCL1 GRPR ZGRF1 EPHX1 PDZRN3 ID1 WFDC1 MCM2 CDKN1A H1-5 JDP2 CDHR1 TIMP1 QSOX2 PPP1R3C EMP1 CCL28 MS4A10 GBP5 MAB21L4 SYNGR1 FOXC1 NPR3 COL21A1 APOBEC2 KRT9 KRT6B GEN1 DDO QPCT KLHDC8A ZFP42 NEK2 CACNA1I PNMA6F COL5A3 UCN3 ABCB5 ZIC2 PSCA TENM2 BAG2 IL11RA GJB2 FBXO41 EDN3 H2BC11 KLHL35 VLDLR ANO3 METTL27 MCEMP1 KRT17 PACC1 RBKS RIPK4 PITPNM3 SHISAL1 CSTB EDAR IMPG2 CCDC34 ITPKB KRTAP5-2 LEFTY1 RDH8 CEP55 HOXC9 PKDCC ANK2 BBOX1 NPAS3 MYOZ2 SETBP1 ALDH1A2 SLC13A4 KRTDAP TNS2 PRADC1 CPA4 XPNPEP2 KRT72 PLA2G4D ID3 CXCL14 THBS2 HTR3B KDM8 SIX3 SSTR5 MRGPRF LPAR3 FRMD6 TEF ZIM3 INHA CHRND LY6H MIXL1 PDE11A SSTR3 GJA3 PADI2 CIDEB TCP11L2 SALL2 KCNH2 CCKBR OAT CDC25B CACNA2D3 SERP2 HOXC11 STUM KCNV2 PDE9A SLC7A10 FXYD6 TGFBR3 HOXA5 NTNG1 MMP9 TREML4 IMPA2 MME PODXL2 VAT1L MYO1B KRTAP5-5 GSTT4 RBM20 SLC22A16 MSLN CPA2 ANGPT1 KCNE4 PRKCG SGCA IL19 KCNG4 HOXC6 SAPCD2 HEPACAM UBL4B MYOM1 MAMDC2 FOXD1 TMEM132E KCNA3 TMEM154 SSC5D NCAPH OLIG3 NXPE4 LMX1B SSC4D TWIST2 IGSF6 ADGRG4 GFOD1 DERL3 KLF2 TNFSF9 KIFC1 PID1 COL1A1 GPR15LG LRRC38 FABP6 RYR2 ATP4B SSBP2 LY6D SLIT2 GKN1 DMRT1 SUSD2 ADRB2 MSX1 AFF3 JUND SPATA32 MCTS2 AQP7 GFRA2 MAP6 CKAP2L GPR42 LIPG MOGAT2 C2CD4A PCK1 LINGO1 PCP4 SUSD4 DEPDC1 SBSN SH2D4B ERI1 KRTAP5-4 DTL C9orf50 SLIT3 MUC5B CADPS SLC12A7 SLC6A1 TMEM132A RXRG SMIM10 SP8 MYEF2 LMO1 AOC3 AKR1C1 LRRC2 PLAU BCAS1 ANP32E CAPN13 GUCA2A SLC51A KCNJ16 CDC20 SLC25A34 FGF21 ALX3 MUC22 DSPP KRT73 ADAD2 SPATS1 SLC6A18 CRTAC1 SMIM36 AUNIP DIAPH3 SOCS2 SLC26A3 AADACL3 ZNF488 HAPLN2 ACTL8 FBP2 TM4SF20 DNAI2 GFRA4 KLK15 DRGX STC2 RASD2 CLCA2 COL5A2 ZIC5 MYOM3 ABHD11 CPN1 H4C13 RGMB PAX7 APLN ZNF536 SMPD3 GPR55 EPHX3 TMEM82 FGFBP1 MSX2 MAMDC4 RFC3 CCDC190 NCEH1 LGI4 CHAC1 KL C6orf132 PCDH9 TRIM46 BFSP2 MACC1 IFI6 C11orf96 TMEM63A GBP6 PSRC1 FOXE3 SLC60A1 ACCSL PLEKHD1 LMX1A MELK GUCA1A CDC6 NKX2-2 MEIOC SKA3 POU3F1 PIF1 MAF KRTAP5-1 CERS4 CDKL4 RCC2 MS4A15 C11orf86 SFTPA2 FRMD1 RNF217 PODXL COL26A1 GCOM1 S100A14 DMKN STMN4 SCIN ZP1 TACSTD2 IGF2 LONRF2 TRIP13 CLCA4 TOX NMUR1 SLC12A1 KCNK3 TNFSF4 ARHGEF37 SERPINA6 TBC1D21 AOC1 LHX2 LRP8 CAD RNF150 S100A7 PRDM8 DLX4 SFTPB NEFL ANKRD1 CA14 ADAMTS14 PACRG MXI1 IP6K3 EPOP PAX3 CSF2 SLC5A12 ALPI C1QTNF6 ATP4A GALNTL6 SLC28A3 CD27 FCN1 WNT11 UAP1L1 PRICKLE2 PADI1 CDKN3 AQP3 H2BC26 NEURL3 CBX7 NOVA1 ADH1C TST CDON FMN2 WASF1 CAPN14 MYZAP MPDZ DPYS INHBB MAB21L3 WNT9A LAMB4 RAD54B MOGAT1 S100B CFAP221 ARL4D FAM229B ADCY10 PROM1 PTGDR2 TTYH3 TCF23 ENPP3 F2R CBX2 ELF5 CYP1A1 DCLK1 CASQ2 ICAM5 VXN ANXA8 DCAF13 LTB4R CCR10 FGF2 PMP22 DISP1 ACO2 NEB IGFN1 RGS5 CCL7 PRDM1 GDPD5 ADAMTS2 ZNF469 RBPMS CEP72 ADTRP INPP5A RBP7 CD36 MORN3 NSG2 CLEC3A GYPC FOXL2 RTP1 OSR1 EHD3 BIRC5 PKD1L1 CLMP HIPK4 PPP2R3A HOXA4 CORO2B MXRA7 TBX4 RTN4RL2 CTXN2 WFIKKN2 CHGA KLF9 C14orf180 EYA2 GEM CD70 DNER PTGS1 MMP20 PLEKHO1 RGSL1 SFRP5 ETNPPL RHOV RETN NPAS1 POP1 HPGD HOXC13 BBC3 LRRC15 KRT79 ACOD1 JPH2 OLFM2 GAST NCR2 ACTA2 CFAP74 XIRP1 DUSP5 DHRS2 HLF URB2 SCN8A SLCO4A1 IGFBP3 TMPRSS5 BAALC BANF2 UBD BAMBI CHST15 ZBTB7C GPD1 GPR78 MYBPHL SYNDIG1 CROCC2 DNAH17 TRIM71 PLCXD3 KIAA1210 HTR1F QTGAL ZEB1 DNMT1 SINHCAF LCN6 KIAA2012 TOP1MT ATRNL1 LMNB1 OPALIN AGTR1 MC2R CALD1 ECEL1 DIO3 CYP4F22 CD84 HMGA2 CYS1 KLF4
